Paper: PMC13799180
Gene lists read by software from the paper's tables and supplementary files (Rummagene). Names were converted to human gene symbols, whatever the organism studied; row order is not kept.

Column: v1.xml-Table_A1-Gene
Genes (8): CARTPT, FFAR2, FFAR3, GAPDH, NPY, OMP, OR2W1, POMC

Column: v1.xml-Table_7-Item
Genes (7): CARTPT, FFAR2, FFAR3, NPY, OMP, OR2W1, POMC
